Paper: PMC4333391 (part 3 of 4)
Source: Rummagene, which extracts columns of genes from supplementary tables. Genes are given as human symbols even where the study used another organism, and not in the table's order.

Column: supp_gku1340_nar-00947-x-2014-File012.xls-STEP2-SYMBOL
Caption: SUPPLEMENTARY DATA
Genes (1756): AARS1 ABCB1 ABCC5 ABCD3 ABHD12B ABHD17B ABL1 ABLIM1 ABRAXAS1 ABRAXAS2 ABTB3 ACACA ACCS ACOT7 ACSBG1 ACSS1 ACTL6A ACTR6 ACY3 ACYP1 ADA2 ADAM10 ADAM19 ADD3 ADGRA3 ADGRE2 ADGRG5 ADISSP ADNP ADNP2 ADORA2A AEBP1 AFAP1L2 AHNAK AHR AIF1L AIRE AKAP13 AKAP7 AKR1A1 AKR1D1 ALCAM ALDH18A1 ALDH1A2 ALDH2 ALDH3B2 ALKBH1 ALOX5AP ALPP AMOTL2 AMT ANAPC10 ANAPC15 ANGPT1 ANKLE2 ANKRD13C ANKRD28 ANKRD30B ANKRD46 ANLN ANO6 ANPEP ANTXR2 ANXA1 ANXA5 AP4E1 AP5M1 APBB1IP APBB3 APEX1 API5 APIP APOBEC3C APOBEC3G AQP3 ARAP1 ARAP2 ARHGAP11A ARHGAP15 ARHGAP19 ARHGAP21 ARHGEF10 ARHGEF39 ARHGEF7 ARID2 ARID3A ARID3B ARID5B ARL16 ARL2 ARL6IP1 ARL6IP6 ARPP21 ARRB1 ARRDC4 ASB7 ASCC1 ASF1A ASF1B ASPM ASTE1 ATAD2 ATF3 ATG16L2 ATG4C ATL1 ATN1 ATP1B1 ATP1B3 ATP23 ATP2B4 ATP5F1E ATP5MG ATP6V0A1 ATP9A AURKA AURKB AXIN2 B3GALT6 BAALC BAMBI BASP1 BATF3 BAZ1A BAZ1B BAZ2B BBS4 BBS7 BCAS4 BCCIP BCDIN3D BCL11A BCL11B BCL2L1 BCL2L2 BEX4 BHLHE40 BIN1 BIRC2 BIRC3 BIVM BLM BLOC1S1 BLZF1 BMAL1 BMF BMI1 BORA BRD8 BRI3 BRWD1 BSDC1 BSPRY BST2 BTBD2 BTF3 BTG2 BUB1 BUB1B BUB3 C12orf76 C17orf67 C19orf12 C1QBP C1QTNF1 C21orf58 C2CD2 C2CD5 C2orf68 C2orf69 C3orf52 C5 CA2 CACNB3 CALM2 CALN1 CAMK1D CAMK2G CAMK4 CAPG CAPNS1 CARM1 CASP1 CASP7 CATSPER2 CBX3 CBX5 CCBE1 CCDC102A CCDC106 CCDC125 CCDC167 CCDC24 CCDC34 CCDC6 CCDC91 CCDC92 CCDC9B CCNA2 CCNB1 CCNB1IP1 CCNB2 CCND2 CCNE2 CCNF CCNY CCP110 CCR9 CCT8 CD1A CD1B CD1C CD1D CD1E CD2 CD247 CD2AP CD34 CD38 CD3D CD3G CD4 CD47 CD52 CD53 CD6 CD68 CD69 CD7 CD74 CD79A CD79B CD82 CD84 CD8A CD8B CD96 CDAN1 CDC20 CDC25B CDC25C CDCA2 CDCA3 CDCA8 CDK2AP1 CDK4 CDK5R1 CDK5RAP3 CDK6 CDKN1B CDKN2AIP CDKN2D CDKN3 CDR2 CDRT4 CDV3 CEL CENPA CENPE CENPF CENPK CENPL CENPM CENPN CENPP CENPV CENPW CEP128 CEP152 CEP19 CEP192 CEP55 CETN3 CFAP418 CFAP74 CFH CHCHD7 CHD1 CHD3 CHEK1 CHFR CHI3L2 CHIC2 CHKA CHRNA3 CHRNA5 CHST12 CHST13 CHSY1 CHTOP CHURC1 CIAO1 CIB2 CILK1 CKAP2 CKAP2L CKAP5 CKS1B CKS2 CLDN10 CLDN5 CLEC11A CLEC4A CLIP3 CLNS1A CMBL CMTM2 CMTM3 CMTM8 CNBP CNDP2 CNKSR3 CNN3 CNOT4 CNOT9 COA8 COBLL1 COL24A1 COL6A3 COLGALT1 COMMD4 COMMD7 COMT COPB2 COPS7A COX17 COX6C COX7A2 COX8A CPA4 CPLX1 CPSF4 CPVL CPXM1 CRCP CREB1 CREB3L2 CREG1 CRIP1 CRYZ CSE1L CSF2RA CSF3R CSNK1E CSNK1G2 CSRNP1 CST3 CSTB CTC1 CTCF CTCFL CTHRC1 CTNNA1 CTNNBIP1 CTNND1 CTSB CTSG CWF19L2 CX3CR1 CXCR4 CXXC5 CYB5A CYB5D2 CYB5R3 CYBA CYBRD1 CYFIP1 CYGB CYP2E1 CYP2U1 CYSTM1 CYTH1 CYYR1 D2HGDH DAD1 DAGLB DAPP1 DBN1 DBNDD2 DCK DCPH1 DCTD DCTN3 DCTPP1 DDAH2 DDIAS DDX39A DDX51 DDX59 DEFA6 DEK DENND11 DENND5A DEPDC1 DEPDC1B DEPTOR DESI2 DGKA DGKE DGLUCY DHRS11 DHRS7 DHX37 DHX57 DIAPH1 DIPK1A DIPK1B DLGAP5 DMC1 DNA2 DNAJA1 DNAJB1 DNAJB6 DNAJC28 DNAJC9 DNMT3B DPCD DPH2 DPYSL2 DRAP1 DSTN DTD1 DTWD2 DTX1 DTX2 DUSP1 DUSP10 DUSP19 DUSP22 DUSP23 DUSP3 DUSP6 DVL3 DYNC1I2 E2F2 E2F3 E2F7 E2F8 EBPL ECH1 ECHDC2 ECHS1 ECT2 EDEM1 EEF1AKMT3 EEF1B2 EEF2 EEF2K EEPD1 EFNB2 EFR3A EID2B EIF2AK2 EIF2AK4 EIF4A3 EIF4E3 ELMO1 ELOVL4 ELP4 EMC9 EMID1 EML4 ENC1 ENO2 ENO3 ENTREP3 ENY2 EPC1 EPHB6 EPHX2 EPN1 EPSTI1 ERAP2 ERCC1 ERCC6L2 ERN1 ERO1A ESPL1 ESYT2 ETF1 ETNK1 ETS1 ETV2 ETV3 ETV5 ETV6 EVI2A EVPL EXO1 EXO5 EXOSC3 EXOSC6 EXOSC9 EXT2 EZH2 EZR F2R F2RL1 FA2H FADS1 FAF2 FAH FAIM FAM167A FAM234A FAM241A FAM3B FAM53B FANCE FANCI FARSB FBH1 FBLN2 FBLN5 FBRS FBXL12 FBXO11 FBXO28 FBXO38 FBXO43 FBXO5 FBXO8 FCAR FCGRT FEN1 FES FGD2 FGFR3 FHL2 FIRRM FKBP11 FKBP14 FKBP5 FKTN FLNB FLT3 FMC1 FN3KRP FOS FOSB FOXRED2 FSAF1 FSCN1 FTH1 FTL FXR1 FXYD2 FXYD5 FYB1 G2E3 GAB2 GABPA GABPB2 GADD45B GALC GALM GALNT4 GAMT GAPT GAR1 GATD3 GBP2 GBP4 GCHFR GCNT1 GCSAM GFOD1 GGA1 GIMAP4 GIMAP6 GIMAP7 GINS3 GJB2 GJB6 GJC1 GLB1 GLCCI1 GLO1 GLS GLTP GMDS GMNN GMPPB GNA12 GNA15 GNAQ GNG11 GNG7 GNPDA1 GNPTAB GOLGA3 GOLGA8A GON7 GPA33 GPD1L GPR160 GPR183 GPR19 GPSM1 GPX1 GPX4 GRAMD4 GRAP2 GRINA GRK5 GRPEL2 GSE1 GSTK1 GSTP1 GTF2E1 GTF2H5 GTSE1 GUCY1A1 GYPC H1-0 H1-5 H2AC12 H2AC6 H2AZ1 H2BC12 H2BC14 H2BC5 H2BC9 H3C12 H3C3 H3C7 H4C1 H4C14 H4C5 H4C8 HACD1 HACD4 HAPSTR1 HAT1 HAUS1 HAUS8 HAVCR2 HDAC7 HEG1 HELQ HEMGN HERPUD1 HES1 HES4 HFE HHEX HHIP HJURP HK2 HLA-A HLA-B HLA-DMA HLA-DMB HLA-DOA HLA-DPA1 HLA-DRA HLA-DRB4 HLA-E HLA-F HLTF HMGB2 HMMR HNRNPLL HNRNPU HOXA5 HOXA9 HPCAL1 HPS3 HRK HSD17B7 HSD17B8 HSH2D HSP90AA1 HSPA14 HSPA6 HSPB1 HSPH1 HYLS1 HYPK ICA1 ICAM2 ICAM3 ICOS ID2 IDH3A IDNK IER3 IFFO1 IFFO2 IFI16 IFI27L2 IFI44 IFI44L IFI6 IFIT3 IFITM1 IFITM2 IFITM3 IFT25 IFT88 IFTAP IGF2BP2 IGFBP6 IGFBP7 IGLL1 IL10 IL11RA IL16 IL17RD IL18 IL18R1 IL32 ILF3 IMPA2 IMPDH1 IMPDH2 INF2 ING3 INIP INKA1 INPP1 INPP5D INSIG2 IPO4 IPO8 IQCN IQGAP1 IQGAP2 IRAG2 IRAK3 IRF1 IRF2BP2 IRF7 IRF8 IRF9 IRS1 IRX5 ISCU ISG20 ISYNA1 ITGA4 ITGA5 ITGB1BP1 ITGB3BP ITGB7 ITK ITM2C ITPR3 JAM3 JCHAIN JPH1 JUP KAT2A KAT2B KATNA1 KATNB1 KBTBD11 KBTBD8 KCNG3 KCNH6 KCNJ4 KCNK17 KCTD12 KCTD9 KDM2A KIAA1671 KIF11 KIF14 KIF15 KIF18A KIF20A KIF20B KIF21B KIF22 KIF23 KIF2C KIFC1 KLF10 KLF12 KLF2 KLF4 KLF6 KLHL12 KLHL3 KLHL5 KMT2E KNL1 KNSTRN LAPTM4B LAPTM5 LARP1 LARP7 LAT LAT2 LAX1 LBH LBR LCAT LCLAT1 LCMT2 LCP1 LCT LDLR LDLRAD4 LEF1 LEMD3 LEO1 LETM1 LGALS1 LGALS3BP LGMN LIAT1 LILRB1 LILRB3 LIMS1 LIN9 LINGO4 LIPA LITAF LKAAEAR1 LMBRD1 LMNA LMNB1 LMO2 LMO7 LMOD3 LPAR6 LRP10 LRR1 LRRC1 LRRC26 LRRC40 LRRFIP1 LRRN1 LRSAM1 LSM3 LSM7 LSP1 LTB4R LTBP4 LTBR LTN1 LY6E LY6H LY86 LY96 LYL1 LYN LYRM1 LYSMD2 LYST LYZ LZTR1 MACF1 MACROH2A1 MACROH2A2 MAD2L1 MAFB MAGOH MAL MAN2A1 MANEA MAP2K3 MAP2K4 MAP6D1 MAP7 MAPK13 MAPKAPK3 MAPRE2 MAT2B MATK MBOAT1 MBOAT7 MBP MCEE MCL1 MCM10 MCM8 MCMDC2 MCPH1 MCUB MDFIC MDK ME3 MED30 MED31 MED4 MEGF6 MELK METRNL METTL1 METTL21A METTL4 METTL5 MFAP1 MFAP4 MGAT4A MGLL MGST2 MICB MIDEAS MIF MIGA1 MINDY1 MIS18BP1 MITD1 MKI67 MKNK1 MLEC MLKL MMUT MNS1 MORC3 MPC1 MPHOSPH10 MPHOSPH9 MPO MPST MPZL1 MR1 MRFAP1L1 MRPL13 MRPL35 MRPL39 MRPL50 MRPS18C MRPS28 MS4A6A MSH3 MSI2 MSRB2 MSRB3 MT1X MT2A MTA3 MTCL2 MTHFD2L MTMR10 MTNAP1 MTRFR MTSS1 MTURN MX2 MXD1 MYADM MYC MYCN MYDGF MYH10 MYL5 MYO18A MYO5C MZF1 MZT1 N4BP2 N4BP2L2 NAA38 NAAA NAT14 NBPF10 NCAPD2 NCAPD3 NCAPG NCAPG2 NCF4 NCK1 NCLN NCOA1 NCOA7 NCOR2 NDC1 NDC80 NDEL1 NDFIP2 NDST3 NDUFA12 NDUFB3 NDUFB6 NECTIN2 NEDD1 NEIL2 NEIL3 NEK2 NEMP1 NEU4 NFATC3 NFE2 NFIX NFKB1 NFKBIA NFKBIZ NHLRC3 NIBAN3 NIF3L1 NIN NINJ1 NINL NIPBL NIPSNAP1 NKG7 NLRP3 NLRP8 NME4 NMRAL1 NOCT NOP53 NOTCH1 NPC2 NPM3 NPTX2 NPW NRROS NRXN2 NSFL1C NSG1 NSL1 NSMCE2 NSMF NSUN4 NT5C2 NTRK1 NUBPL NUCB1 NUDT15 NUDT5 NUF2 NUP133 NUP155 NUP160 NUP35 NUP37 NUP42 NUP43 NUP50 NUSAP1 NYNRIN OAF OAS2 OAS3 OBI1 OCIAD1 ODF2 OGA OIP5 OMA1 OPRL1 ORAI1 ORC3 ORC5 ORC6 OSBPL1A OSBPL5 OSTF1 OXCT1 P2RX1 P2RY11 P4HTM PABPC1L PABPC4 PABPC4L PAFAH2 PAG1 PAICS PAK1 PALM PAM PAN3 PANK2 PARPBP PARVB PARVG PATJ PAXIP1 PBK PBRM1 PBX4 PCBD1 PCCA PCF11 PCLAF PCNA PCSK5 PDCD10 PDCD7 PDE4B PDE4C PDE9A PDIA5 PDPR PDS5B PDSS1 PDXK PEA15 PECAM1 PELI2 PELP1 PEMT PEX2 PEX5 PFKFB3 PFKM PGD PGGHG PGLS PGM1 PGM2L1 PHF13 PHF19 PHF20L1 PHTF1 PIAS1 PICK1 PIEZO1 PIF1 PIGK PIK3CD PIM3 PIMREG PIP4K2B PKM PLA2G15 PLAC8 PLAG1 PLAUR PLCG2 PLCH1 PLCL1 PLD6 PLEK PLEKHA2 PLEKHF1 PLEKHG1 PLEKHM2 PLIN3 PLK1 PLK4 PLOD3 PLPP3 PLS1 PLSCR3 PLXNB2 PNKD PNPO PNPT1 POC5 POFUT1 POFUT2 POGZ POLD3 POLE2 POLM POLQ POLR1C POLR2B POLR3K POM121C POMGNT1 PON1 PON2 POR POT1 PPA2 PPIG PPIP5K1 PPM1B PPM1F PPP1R14B PPP1R15A PPP2R1B PPP2R3C PPP2R5C PPTC7 PRAG1 PRAM1 PRC1 PRDM8 PRDX1 PRDX2 PRDX3 PRDX5 PRELID3A PRKCH PRKCZ PRMT2IP PRNP PROM1 PROSER2 PRPSAP1 PRR5 PRSS3 PRXL2A PSAT1 PSIP1 PSMA3 PSMA5 PSMB3 PSMB5 PSMD1 PSMD12 PSMD14 PSMG2 PSMG4 PSRC1 PTAR1 PTCRA PTGDR2 PTGER2 PTGER4 PTGS2 PTP4A2 PTPN12 PTPN2 PTPN22 PTPN7 PTPRC PTPRD PTPRK PTPRM PTTG1 PTTG1IP PUM2 PVRIG PWWP2A PWWP2B PXYLP1 PYGL PYROXD2 QNG1 QRFPR QSOX1 QSOX2 QTRT1 RAB23 RAB28 RAB37 RAB38 RABEP1 RACGAP1 RAD21 RAD23B RAD51AP1 RAD51C RAD54B RAG1 RALGDS RAN RANBP10 RANBP3 RAP1GAP2 RAPGEF5 RARA RARRES2 RASD1 RASGRP1 RASGRP2 RASSF1 RASSF6 RB1 RBBP8 RBFA RBL2 RBM14 RBM33 RBM38 RBX1 RCAN1 RCBTB2 RCN1 RDH10 RECQL REEP5 REPIN1 RER1 RERE RESF1 RFC3 RFC4 RFC5 RFX2 RGL4 RGPD1 RGPD2 RGPD5 RGPD8 RGS1 RGS10 RGS19 RHBDD1 RHBDD2 RHBDF2 RHOBTB3 RIC8B RILPL2 RIMOC1 RIMS3 RIOK2 RIPK2 RIPK4 RIPOR1 RLIG1 RMI1 RMND5B RNASE6 RNASEH1 RNASEL RNF125 RNF13 RNF130 RNF135 RNF14 RNF144A RNF150 RNF19B RNF34 RNF8 ROBO3 ROCK2 RORB RORC RPA3 RPAP3 RPL14 RPL39L RPL7L1 RPS15A RPS2 RPS23 RPS27L RPS9 RPUSD4 RRAS2 RRM1 RRM2 RRP12 RSL1D1 RTBDN RTKN RTN4 RTTN RUFY3 RUNX2 RUNX3 RUSC1 RUSF1 RXRA S100A10 S100A6 S100A8 S1PR1 S1PR4 SACK1D SAFB2 SAMD9 SAR1B SARNP SATB1 SAXO6 SBK1 SCAMP3 SCARB1 SCARB2 SCD SCGB3A1 SCN3A SCNN1D SCRN1 SDCBP SDHAF3 SEC24B SELENOK SELENON SELENOW SELL SEMA3E SEMA4A SERF2 SERP2 SERPINA10 SERPINB1 SERPINB6 SERPINE2 SERPING1 SETBP1 SF3B1 SF3B6 SFMBT1 SFT2D1 SGK1 SGO1 SGO2 SGSH SGSM2 SH2B3 SH3BP4 SH3GL3 SH3PXD2A SH3TC1 SHANK3 SHCBP1 SHFL SHLD1 SHMT1 SIAH1 SIL1 SIRT1 SIT1 SIVA1 SKA2 SKA3 SKAP1 SKAP2 SKP2 SLA SLA2 SLAMF1 SLAMF6 SLBP SLC15A4 SLC16A10 SLC16A12 SLC16A5 SLC17A9 SLC22A16 SLC25A15 SLC25A29 SLC25A39 SLC25A4 SLC25A51 SLC29A1 SLC2A3 SLC2A5 SLC30A5 SLC33A2 SLC35E1 SLC35F2 SLC35F3 SLC38A2 SLC40A1 SLC43A2 SLC44A1 SLC44A4 SLC50A1 SLC66A2 SLC75A1 SLC7A5 SLC7A6 SLU7 SMAD7 SMAGP SMARCAD1 SMC2 SMC3 SMC4 SMC6 SMIM14 SMOX SMPD3 SMYD2 SNAPC3 SNCA SND1 SNRK SNRNP40 SNRPG SNTB2 SOCS2 SON SORBS3 SORL1 SP3 SP4 SPA17 SPC25 SPDL1 SPI1 SPINK2 SPINT2 SPN SPNS3 SPOCK2 SPON1 SPPL2A SPRY1 SPTBN1 SPTLC1 SRGAP3 SRM SRP54 SRPK2 SSBP2 ST3GAL5 ST3GAL6 ST6GAL1 STAG1 STAG3 STAT1 STAT2 STAT3 STAT4 STAT5A STIL STING1 STK11IP STK17B STK32B STK40 STMN1 STOM STT3B STXBP2 STXBP3 SUCLG2 SULT1A1 SULT1A4 SUMO3 SUSD1 SVOPL SYNE2 SYNJ2BP SYT11 SYTL1 SYTL3 TACC3 TAF12 TAF1B TAF2 TAF5 TAPBP TARBP1 TARP TASP1 TAX1BP1 TBC1D15 TBC1D16 TBC1D19 TBC1D23 TBC1D31 TBC1D9B TBCD TBK1 TBXAS1 TCAF1 TCEA2 TCF12 TCF25 TCF7 TDG TDP1 TENT4B TESC TEX10 TFDP2 TFPI TGFBI TGIF1 THEMIS THYN1 TJP2 TKT TM7SF3 TMBIM4 TMEM106C TMEM120A TMEM126B TMEM131L TMEM156 TMEM158 TMEM17 TMEM205 TMEM219 TMEM267 TMEM44 TMEM71 TMEM91 TMPO TMSB10 TMX1 TMX3 TNFAIP8 TNFRSF14 TNFRSF4 TNFSF10 TNFSF13B TNFSF14 TNFSF4 TNK2 TNS3 TOMM34 TOMM5 TOP2A TOP6BL TOPBP1 TOX2 TP53INP1 TP53INP2 TPD52L2 TPM2 TPM4 TPX2 TRABD TRAF3IP3 TRAF5 TRAK1 TRAPPC6A TRAPPC8 TRAT1 TRIM13 TRIM22 TRIM44 TRIP11 TRIP6 TRMO TRMT1 TSC22D1 TSEN34 TSEN54 TSHR TSLIG2 TSPAN13 TSPAN33 TSPO TSPYL1 TST TTC19 TTC27 TTC3 TTK TTYH3 TUBA1C TUBB TUBB4B TXN TXNDC17 TXNDC5 TXNIP TYROBP U2SURP UBA3 UBA7 UBASH3A UBASH3B UBE2C UBE2E2 UBE2L6 UBE2T UBE2V2 UBQLN4 UBR7 UBXN4 UCK2 UCP2 UGT3A2 UMODL1 UPK3BL1 UQCRB UQCRH UQCRHL UROS USF2 USP1 USP24 USP36 USP37 USP49 USP6 USP8 UST VAMP1 VAMP5 VAMP8 VASH2 VAV3 VCL VEGFB VGLL4 VIM VIPR2 VIRMA VOPP1 VPREB1 VPS29 VPS37B VPS41 VRK1 VSIR WAPL WDCP WDHD1 WDR33 WDR41 WDR46 WDR7 WEE1 XAF1 XPNPEP3 XRCC2 XTBD1 XYLT1 YBX3 YME1L1 YPEL5 YRDC YWHAG YWHAZ ZC3HAV1 ZCCHC14 ZDHHC13 ZDHHC16 ZDHHC7 ZDHHC8 ZFAND6 ZFP36 ZMAT3 ZMIZ1 ZNF134 ZNF14 ZNF143 ZNF148 ZNF22 ZNF223 ZNF280D ZNF318 ZNF320 ZNF329 ZNF358 ZNF394 ZNF395 ZNF407 ZNF423 ZNF428 ZNF430 ZNF438 ZNF451 ZNF483 ZNF486 ZNF514 ZNF518B ZNF529 ZNF548 ZNF549 ZNF577 ZNF581 ZNF593 ZNF622 ZNF652 ZNF682 ZNF69 ZNF738 ZNF74 ZNF786 ZNF827 ZSCAN18 ZW10 ZWILCH ZWINT ZYX

Column: supp_gku1340_nar-00947-x-2014-File012.xls-STEP3-SYMBOL
Caption: SUPPLEMENTARY DATA
Genes (612): ABCA7 ABCC5 ABCE1 ABCG4 ABLIM1 ABTB1 ACADM ACAP1 ACAT2 ACCS ACP1 ACTL6A ACTN1 ACTR6 ACYP1 ADCY7 ADORA2A AKNA AKR1C3 AKR1D1 ANAPC10 ANKDD1A ANKZF1 ANLN ANTKMT ANXA5 APIP ARHGAP19 ARHGAP30 ARHGAP45 ARHGEF1 ARHGEF18 ARHGEF2 ARL6IP6 ATAD2 ATAD5 ATF3 ATG4C ATP5F1C ATP5MJ ATP5PB AXIN1 BACH2 BANP BCAT1 BCCIP BCL9 BIN1 BLM BORA BRIX1 BTBD2 BTG2 BTG3 BUB1 BUB1B BUB3 C4orf46 CA2 CABIN1 CACNB3 CACYBP CAPRIN2 CAPS CAPZB CCDC102A CCDC138 CCDC92 CCM2 CCNE2 CCR7 CCS CCT2 CCT6A CD247 CD27 CD3E CD44 CD5 CD6 CD69 CD7 CD79A CD96 CDAN1 CDC23 CDC25C CDCA2 CDK2 CDKN2D CEMIP2 CENPE CENPK CENPU CEP152 CEP295 CERK CFAP20 CFAP68 CFLAR CHCHD3 CHKB CHPT1 CIAO2A CKAP2 CKAP2L CKAP5 CKS1B CKS2 CLDN15 CLEC2D CLIC4 CMTM3 CNBP CNN2 CNN3 COL6A3 COMMD10 COX16 COX6C COX7A2 CPLX1 CPVL CRCP CREB1 CRELD1 CSAD CSK CSRNP1 CTCFL CTDNEP1 CTDSPL2 CTLA4 CTNNAL1 CTSB CXXC5 CYB561D1 CYFIP2 CYP4V2 CYTH2 CYTH4 D2HGDH DAPP1 DDX21 DDX39A DDX47 DENND11 DENND2D DEPDC1 DEPDC1B DGKA DGKD DGKQ DHRS3 DIAPH1 DLGAP5 DMWD DNAJB2 DPM1 DPY30 DTX2 DUSP1 DUSP2 DUSP22 DYRK2 E2F5 E2F7 E2F8 EAF2 ECT2 EEF1B2 EEIG1 ELOVL5 ERI2 ETS1 EVL EXO1 EXOSC9 EZH2 FANCI FANCL FBXO5 FCGBP FCMR FDFT1 FGFBP2 FIG4 FIGNL1 FIRRM FKBP2 FLOT2 FLT3LG FOS FOSB FOXN3 FYN GABPB2 GAK GAL3ST4 GART GATAD2A GBE1 GBP2 GFOD1 GGA3 GGH GINS3 GJB6 GLO1 GLRX3 GMIP GMNN GNAI2 GNL3 GOLGA8A GOLGA8B GPAM GPSM2 GPSM3 GRAP GRPEL2 HACD1 HACD3 HAT1 HAUS1 HCST HDAC7 HECTD4 HELLS HELZ2 HEMGN HERC5 HIGD1A HJURP HK1 HLA-A HLA-B HLA-DPA1 HLA-DRA HLA-DRB1 HLA-E HLTF HMBOX1 HMGB1 HMGCR HMGN1 HMMR HPCAL1 HRK HSP90AA1 HSPA1B HSPD1 ICAM3 IFI16 IL10 IL11RA IL17RA IL18 IL21R IL2RB ING3 INTS1 IRF2BPL IRF7 ITGAL ITGB2 ITM2C ITPKB JAML JUNB KCTD13 KCTD3 KHNYN KIF15 KIF18A KIF20A KIF20B KIF23 KIF2C KIFC2 KLF6 KLHL3 KNL1 KNSTRN KPNA2 LAMP1 LAPTM5 LASP1 LAT LBH LDHB LDLR LILRB1 LIME1 LIN9 LPP LRCH4 LRP10 LRR1 LRRC38 LRRC40 LRRN2 LRRN3 LSM3 LSS LTB LY9 LYZ MAD2L1 MAN1C1 MAP3K20 MAP6D1 MAPK8IP3 MASTL MBD6 MCM10 MCM7 MDH1 MED16 MELK MFSD6 MGST3 MIB2 MICAL1 MIX23 MKNK2 MLLT6 MMD MMUT MND1 MRPL21 MRPL32 MRPL35 MRPL39 MRPL50 MRPS18C MSH3 MTA1 MTBP MTHFD2 MVB12B MVP MXD4 MYH9 MYLIP MYO18A MYPOP MZF1 MZT1 N4BP2 NAA60 NAP1L1 NASP NCAPG2 NDC1 NDC80 NDUFA12 NDUFA7 NDUFAF5 NDUFB6 NEDD1 NEIL3 NEMP1 NIFK NOL11 NRBP2 NSL1 NTPCR NUCB1 NUDT21 NUDT5 NUF2 NUP107 NUP133 NUP160 NUP205 NUP214 NUP35 NUP54 NUSAP1 OAT OBSCN OIP5 ORC1 OXCT1 P4HTM PABPC1L PARP10 PARVG PBX4 PCNA PDCD4 PDE4C PDE7A PDS5B PDSS1 PGGHG PGS1 PHYKPL PI4K2B PIK3C2B PIP5K1C PITPNM1 PLA2G4B PLCB2 PLCH2 PLEKHF1 PLGRKT PLK4 PLSCR3 PMAIP1 PNPLA7 POFUT2 POLD3 POLE2 POT1 PPIG PPIL3 PPM1M PPP1R15A PPP1R16B PPP1R18 PRC1 PRDX2 PRDX3 PRIM1 PRIM2 PRKCB PRKCH PRKDC PSD4 PSMA2 PSMA3 PSMA4 PSMA6 PSMD14 PSMD6 PTPN6 PVRIG R3HDM4 RAB37 RAB40C RAB43 RAC2 RAD51 RAD51C RALGDS RAN RASAL3 RASGRP2 RASSF5 RASSF7 RBBP8 RBCK1 RBM33 RECQL REEP5 RERE RFC3 RGL2 RING1 RNASET2 RNF44 ROCK2 RORC RPE RPL26L1 RPL35A RPL7L1 RPS14 RPS15A RPS5 RRM1 RSRP1 SACK1D SARAF SARNP SBF1 SBK1 SCD SDHAF3 SERGEF SERPINE2 SF3B6 SGO1 SGO2 SH2D3C SH3BGRL3 SHCBP1 SHFL SIRPG SKP2 SLA2 SLAMF6 SLBP SLC12A9 SLC15A4 SLC25A40 SLC30A7 SLC44A2 SLC44A4 SLC4A4 SLC7A6 SLC8B1 SMC2 SMC3 SMC4 SMG1 SMIM14 SMPD1 SNAPC2 SNRNP70 SOD2 SORL1 SOX4 SPA17 SPG7 SQLE SRBD1 ST6GAL1 STAT2 STAT3 STAT5A STAT6 STK3 STK32B STK4 SUGP2 SYTL1 SYTL2 TAF10 TAPBP TBC1D10C TBC1D14 TBC1D15 TBC1D20 TCEA2 TCP1 TECPR1 TFAM TFRC TGFBR2 TLE5 TMC6 TMEM14A TMEM14C TMEM175 TMEM259 TMEM267 TMEM38B TMEM50B TMPO TMX1 TNFAIP1 TNFRSF14 TNFRSF1B TNFRSF25 TOMM5 TOP1MT TOP2A TOPBP1 TOX2 TPM2 TPRG1L TRAF3IP3 TRIM8 TRPV2 TTF1 TTK TTLL3 TUBA1A TXNIP TXNRD1 UBB UBE2T UBE2Z UBR7 UPB1 UPK3BL1 UQCRB VAV1 VPS29 VPS35 WASHC1 WDHD1 WDR33 WDR43 WDR59 WDR6 WDR81 WEE1 WRN XAB2 XPO6 YPEL3 ZBTB4 ZBTB48 ZC3H3 ZDHHC8 ZFAND2B ZFP36 ZHX2 ZNF337 ZNF430 ZNF443 ZNF467 ZNF529 ZNF692 ZSWIM4 ZSWIM8 ZWILCH ZWINT

Column: supp_gku1340_nar-00947-x-2014-File012.xls-STEP4a-SYMBOL
Caption: SUPPLEMENTARY DATA
Genes (1384): AAMDC ABCA1 ABCB1 ABCB10 ABCC4 ABCC5 ABCD3 ABCG4 ABHD17B ABI3 ABL1 ABLIM1 ABTB3 ACAT2 ACBD7 ACER3 ACSBG1 ACTN1 ACTN4 ACVR1 ACVR1B ADA ADAM15 ADAM19 ADAM23 ADAMTSL2 ADAP1 ADAR ADARB1 ADCY7 ADGRE1 ADGRG1 ADGRL1 ADTRP AEBP1 AEN AGTRAP AHI1 AHNAK AK3 AKAP11 AKTIP ALDH1A2 ALDH3A2 ALDOC ALYREF AMOTL2 AMPH ANKDD1A ANKLE2 ANKRD55 ANLN ANTKMT ANTXR1 ANTXR2 ANXA2 ANXA2R AOAH AP3M2 APBB1IP APIP APOBEC3G APOL3 APOLD1 APPBP2 AQP3 ARHGAP1 ARHGAP10 ARHGAP19 ARHGAP21 ARHGAP23 ARHGAP25 ARHGAP30 ARHGAP33 ARHGAP45 ARHGAP9 ARHGEF1 ARHGEF10 ARID3A ARL5C ARL6IP1 ARL6IP5 ARPP21 ASAP1 ASF1B ASIC1 ASPM ATAD2 ATF7IP2 ATM ATN1 ATP1A1 ATP1B1 ATP1B3 ATP23 ATP6V0E1 ATP6V0E2 ATP8B2 ATPAF1 AURKA AURKB AUTS2 AXIN2 B2M B4GALT4 B9D2 BACH2 BAG3 BARD1 BASP1 BATF BAX BCAS4 BCL2 BCL2L1 BCL6 BCL7A BHLHE40 BIN1 BIRC3 BMF BNIP3 BRD3 BRF2 BTG2 BTG3 BTLA BTN2A1 BTN3A1 BTN3A2 BTN3A3 BUB1 BYSL C17orf67 C19orf12 C1orf162 C21orf58 C3orf52 CA2 CACHD1 CACNA1H CALM1 CALN1 CAMSAP2 CAP1 CAPN5 CARD11 CARHSP1 CARM1 CASP1 CASP4 CBFA2T3 CBLB CBX7 CCDC171 CCDC18 CCDC34 CCDC88C CCDC93 CCDC9B CCL5 CCNA2 CCNB2 CCND1 CCND2 CCNE2 CCNF CCP110 CCR4 CCR7 CD14 CD151 CD1A CD1B CD1C CD1D CD1E CD226 CD247 CD27 CD28 CD38 CD3G CD44 CD48 CD5 CD53 CD6 CD69 CD7 CD74 CD79B CD83 CD8A CD8B CD96 CDC14A CDC20 CDC25A CDC25B CDC25C CDC42SE2 CDCA2 CDCA3 CDCA7L CDCA8 CDH2 CDH23 CDK10 CDK6 CDKN1A CDKN2D CDKN3 CDR2 CDV3 CEACAM1 CEBPB CEBPG CELA1 CEMIP2 CENPA CENPE CENPF CENPM CENPN CENPV CEP128 CEP55 CERK CERT1 CFAP119 CHCHD10 CHCHD7 CHD1 CHD3 CHD4 CHD7 CHD9 CHGB CHRNA3 CHST15 CIB2 CITED4 CKAP2L CKAP5 CKS1B CKS2 CLCC1 CLDN1 CLEC2B CLEC2D CLEC4A CLHC1 CLPTM1L CLYBL CMPK2 CMTR2 CNN2 CNPY3 COMMD4 COMMD7 COPS7A COQ10A CORO1A CORO1B CORO1C COTL1 CPLX1 CR2 CREB3L2 CRELD1 CRIP1 CRLF3 CRTC3 CSF1R CTCF CTCFL CTLA4 CTNNAL1 CTSB CTSC CTSH CTSL CUL9 CUX1 CXCR5 CXXC5 CYB5A CYLD CYP2J2 CYP2U1 CYTH1 CYTH2 CYTH4 CYTIP DAB2 DACH1 DAGLB DAPK1 DBH DBNDD2 DCHS1 DCK DCTN3 DCXR DDX11 DDX60 DEAF1 DEF6 DEF8 DENND11 DENND2D DENND4B DEPDC1 DEPDC1B DERA DGKE DHRS12 DHRS3 DHX58 DIP2A DIPK1A DIPK1C DLGAP5 DLL1 DNA2 DNAH1 DNAJA4 DNAJB6 DNAJC9 DNPH1 DNTT DOCK10 DOK2 DONSON DPEP2 DSG2 DTL DUSP1 DUSP10 DUSP2 DUSP22 DUSP6 DVL3 DYM DYNC2I2 DYNLL2 DYRK2 E2F2 E2F7 ECHDC2 ECT2 EDAR EDEM1 EEIG1 EEPD1 EFHD2 EFNA1 EFNA4 EFNB2 EGR2 EHBP1L1 EHD4 EIF2AK2 EIF4A3 EIF4H ELFN2 ELOVL4 EML3 EML4 EMP3 ENC1 ENKD1 ENO3 ENOSF1 ENTR1 EPAS1 EPB41L3 EPSTI1 ERGIC1 ERMP1 ESD ESPL1 ESYT1 ESYT2 ETFA ETS1 ETV6 EVA1A EVA1C EXO1 EZH2 EZR FA2H FAIM FAM107B FAM117B FAM167A FAM171A1 FAM174B FAM184A FAM216A FAM3B FAM53B FAM53C FANCI FASN FBLN2 FBLN7 FBXL12 FBXO11 FBXO33 FBXO34 FBXO46 FBXO5 FBXO6 FCGBP FCGRT FCRL3 FCSK FECH FEN1 FGD3 FGFR3 FGFRL1 FGL2 FGR FHIP2B FHIT FIGNL1 FLAD1 FLOT1 FLOT2 FLT3LG FMNL3 FOS FOSB FOXM1 FOXO1 FSTL1 FXR1 FXYD5 FYN FZD3 GAB2 GADD45A GADD45G GALNT10 GALNT11 GARRE1 GBP1 GBP2 GBP4 GBP5 GCSAM GDPD3 GFI1 GIMAP1 GIMAP2 GIMAP4 GIMAP5 GIMAP6 GIMAP7 GIMAP8 GJB2 GJB6 GLB1 GLRX GLRX5 GLTP GNA15 GNG8 GNPDA1 GNS GOLGA3 GPD1L GPR137B GPR18 GPR183 GPSM2 GPX4 GRAMD2B GRAP GSE1 GSR GSTA4 GSTK1 GTF2IRD2B GTF3A GTSE1 GUCY1A1 GUK1 GYPC GZMA GZMK GZMM H1-0 H1-10 H2AC12 H2AC20 H2AC4 H2AJ H2AX H2BC14 H2BC9 H3-3A H3C12 H3C13 H3C3 H3C7 H3C8 H4C14 H4C3 HADH HAPLN3 HAVCR2 HBA2 HBB HCAR1 HDAC7 HDGF HEBP2 HELLS HELZ2 HERC1 HERC6 HFE HHIP HINT2 HIVEP1 HJURP HKDC1 HLA-A HLA-B HLA-C HLA-DMA HLA-DMB HLA-DPA1 HLA-DQA1 HLA-DRA HLA-DRB4 HLA-E HLA-F HLA-G HMGB2 HMGN2 HMMR HNRNPA3 HNRNPAB HNRNPM HNRNPUL1 HOPX HOXA9 HPGD HRK HSF2 HSH2D HSP90AA1 HSPA1L ICA1 ICAM2 ICAM3 ICOS ID2 ID3 IDH2 IDH3A IFI35 IFI44 IFI44L IFI6 IFIH1 IFIT1 IFIT3 IFITM1 IFITM2 IFNGR2 IFRD1 IGF2BP2 IGFLR1 IKZF4 IL10RA IL16 IL18R1 IL18RAP IL21R IL27RA IL2RA IL2RB IL32 IL4R IL7R ING2 INPP5D INSIG1 INTS1 IQCN IQGAP1 IRAK2 IRF2BP2 IRF2BPL IRF4 IRF7 IRF8 IRF9 IRS1 IRX5 ISG15 ITGA4 ITGA5 ITGB7 ITM2C ITPKB ITPRIP JADE2 JAKMIP2 JAM3 JAML JPH1 JUNB KAT2B KATNAL1 KCNF1 KCNMB4 KCTD20 KCTD21 KDM1A KIAA0513 KIF11 KIF14 KIF15 KIF20A KIF20B KIF23 KIF24 KIF2C KIF5B KIFC1 KLF11 KLF2 KLF9 KLHL22 KLHL3 KLHL36 KLHL5 KLHL6 KLHL8 KLRB1 KNSTRN KPNA2 KRT72 KRT73 LAG3 LAIR2 LAMC2 LAMP3 LANCL2 LAPTM4B LAT LAYN LBH LBR LCK LDB2 LDLRAP1 LEPROTL1 LETM1 LFNG LHFPL2 LIMS2 LINGO4 LINS1 LIPT1 LITAF LMNB1 LMNB2 LMO7 LPAR5 LPAR6 LPIN1 LPIN2 LRFN3 LRIG1 LRR1 LRRC1 LRRC38 LRRC8C LRRCC1 LRRN3 LSP1 LST1 LTA LTBP3 LTBP4 LY6E LY86 LY9 LY96 LYSMD2 LYST LYZ M6PR MACF1 MAD1L1 MAD2L1 MAF MAFB MAL MALT1 MAN1C1 MAN2A1 MAP1A MAP1LC3A MAP1LC3B MAP2K1 MAP3K1 MAP3K20 MAP4K2 MAP4K4 MAP6D1 MAPK13 MARCKS MAST3 MAT2A MAT2B MATK MBP MC1R MCL1 MCM10 MCM4 MCM5 MCPH1 MDFIC MED20 MED30 MEGF6 MELK METTL26 MICAL1 MICB MIS18BP1 MITD1 MKI67 MLF2 MLKL MLLT11 MLLT6 MME MMP11 MMP9 MMRN1 MND1 MNS1 MOB3A MOB3C MPC1 MPHOSPH9 MPZL2 MT2A MTA3 MTCL2 MTMR10 MTMR2 MTRFR MTX3 MVB12B MX1 MXD1 MXD3 MYB MYL6B N4BP1 N4BP2 N4BP2L1 NAAA NAB2 NABP1 NAGPA NAT14 NBPF3 NCALD NCAPD2 NCAPG NCAPG2 NCK1 NCOA7 NDFIP1 NDFIP2 NDNF NDUFA2 NECAP2 NEIL3 NEK2 NELFE NELL2 NFATC3 NFKB1 NFKB2 NFKBIZ NIN NINJ1 NINJ2 NIPAL3 NKD1 NKD2 NLRC5 NME3 NNAT NOSIP NOTCH3 NPHP3 NPPC NPTN NR4A2 NRAS NRBP2 NTPCR NUAK2 NUCB2 NUCKS1 NUCLEOLIN NUDT14 NUDT15 NUF2 NUP214 NUSAP1 OAS1 OAS2 OAS3 OASL OCIAD2 OIP5 OPN3 OPRL1 OPTN ORC1 OSBPL5 OSBPL8 OTULINL PADI4 PAFAH2 PAG1 PALLD PAM PAOX PAQR8 PARP10 PARP12 PARP14 PARP3 PARP4 PARP9 PARVG PASK PATJ PATL2 PAXIP1 PBK PCED1B PCK2 PCLAF PCNA PCNX2 PDCD1 PDE3B PDE4B PDE6D PDE7B PDE9A PDSS1 PDXP PEA15 PELI2 PEX5 PFKFB3 PGAP3 PGGHG PHACTR2 PHF11 PHGDH PHKB PHLDA1 PICK1 PIF1 PIK3CD PIK3IP1 PIMREG PIN1 PITPNC1 PITPNM1 PKIA PKM PKMYT1 PLA2G15 PLA2G4B PLCB2 PLCG2 PLCL2 PLD6 PLEKHA2 PLEKHB1 PLEKHF1 PLEKHG1 PLK4 PLLP PLS1 PLSCR3 PMEPA1 POGK POLD2 PON1 POU4F1 PPM1F PPM1M PPP1R13B PPP1R14B PPP1R16B PPP1R18 PPP2CA PPP3CC PRAG1 PRC1 PRCP PRDX2 PRF1 PRICKLE1 PRKAG2 PRKAR1A PRKCA PRKCB PRKCH PRMT2 PRMT8 PROSER2 PRPF38A PRR11 PRR5 PRRC2B PSAP PSD2 PSMA6 PSMB2 PSMB9 PSTPIP1 PTCRA PTGDR2 PTGER4 PTGFRN PTK2 PTK7 PTP4A2 PTPN2 PTPN6 PTPRA PTPRE PTPRM PTTG1 PVRIG PXMP2 PYGB PYHIN1 QPCT RAB11FIP1 RAB29 RAB32 RAB40C RAB43 RAB5IF RACGAP1 RAD51AP1 RAD54L RAG1 RALGDS RALY RANBP10 RAPGEF1 RARA RASAL3 RASD1 RASGRP2 RASSF2 RASSF5 RASSF6 RASSF7 RB1 RBL2 RBM20 RCAN1 RCAN3 RCN2 RCSD1 RDH10 REC8 REEP5 REPIN1 RERE RETREG1 RFC3 RFWD3 RGL4 RGS1 RGS12 RGS19 RHBDD1 RHOBTB3 RHOC RHOU RHPN1 RILPL1 RINL RIPK4 RIPOR1 RIPOR2 RMI2 RMND5A RNASE6 RNASEH2B RNASET2 RNF144A RNF145 RNF213 RNF216 RORA RORB RORC RPL12 RPL22 RPS26 RPS27 RPS27A RPS27L RPS6KA2 RPS6KA5 RRAGD RRM1 RRM2 RSAD2 RTN3 RUFY3 RUNX3 RUSC1 RUVBL2 RXRA S100A10 S100A4 S100A6 S1PR1 S1PR3 SAC3D1 SACK1D SAMD3 SAMD9L SAMSN1 SAPCD2 SARAF SARDH SAT2 SC5D SCAP SCARB2 SCD5 SCML4 SCRN1 SDAD1 SDE2 SEC61B SEH1L SEL1L3 SELENON SELENOW SELL SEMA4D SENP7 SERGEF SERINC2 SERPINB6 SERPINB9 SERPINE2 SERPINF1 SESN1 SFPQ SGO1 SGO2 SGSH SGSM2 SGTA SH2B3 SH2D3A SH3BP1 SH3GL3 SH3PXD2A SH3RF3 SH3TC1 SHFL SHISA5 SHMT1 SIDT2 SIGIRR SIPA1 SIRAL2 SIRPG SIVA1 SKA2 SKAP1 SKAP2 SKP1 SLAMF6 SLBP SLC16A10 SLC16A5 SLC18B1 SLC1A4 SLC1A5 SLC23A1 SLC25A34 SLC25A4 SLC29A1 SLC2A3 SLC33A2 SLC35A3 SLC35E3 SLC41A1 SLC41A3 SLC44A2 SLC48A1 SLC50A1 SLC75A1 SLC9A1 SLCO4C1 SLITRK1 SMAD3 SMAD7 SMARCA2 SMARCA4 SMC2 SMPD3 SNF8 SNRNP25 SNRPC SNTB1 SNX16 SOD2 SORT1 SOX8 SP110 SP140 SPA17 SPACA9 SPATA7 SPATS2L SPC24 SPC25 SPEN SPN SPON1 SPRY1 SPTA1 SPTAN1 SPTBN1 SRGAP3 SSBP2 SSBP3 ST3GAL1 ST3GAL6 ST6GAL1 ST6GALNAC6 ST8SIA1 ST8SIA4 STAMBPL1 STAP1 STARD3 STAT1 STAT2 STAT3 STAT4 STAT5A STAT5B STAU2 STIL STING1 STK11IP STK32B STK38 STK4 STMN1 STX2 SUCLG2 SUN1 SUN2 SUOX SVIL SYK SYNJ2 SYS1 SYT11 SYTL2 TAGLN2 TALDO1 TAP1 TAP2 TAPBP TASP1 TBC1D10C TBC1D19 TBC1D4 TBC1D8 TBC1D9B TBCD TBXAS1 TC2N TCEA2 TCEA3 TCF12 TCF25 TCF3 TCIRG1 TECPR1 TESMIN TFDP2 TFIP11 TGFBI TGFBR2 TGIF1 TGOLN2 THEM4 THOP1 THYN1 TIGD7 TIGIT TIMP2 TJP2 TK1 TKT TLR5 TMBIM6 TMED10 TMEM126B TMEM134 TMEM140 TMEM154 TMEM156 TMEM204 TMEM243 TMEM43 TMEM71 TMPO TMSB10 TNF TNFRSF10B TNFRSF14 TNFRSF1B TNFRSF21 TNFRSF25 TNFRSF4 TNFRSF9 TNFSF10 TNFSF12 TNFSF13B TNIK TNIP3 TNK2 TOMM7 TOP1MT TOP2A TOP6BL TOPBP1 TOX2 TPGS2 TPK1 TPM2 TPST2 TPX2 TRABD2A TRAF3IP3 TRAK2 TRANK1 TRIB1 TRIM21 TRIM22 TRIM28 TRIM4 TRIM44 TRMT5 TROAP TSC22D1 TSEN54 TSHR TSKU TSPAN14 TSPAN17 TSPAN32 TSPO TTC13 TTC39B TTC39C TTK TUBA1A TUBA1C TUBA4A TUBB TUBB4B TXK TXN TXNRD1 TYMS TYROBP U2AF1 U2AF1L4 UBA7 UBAC2 UBASH3A UBASH3B UBE2C UBE2E2 UBE2F UBE2L6 UBE2T UHRF1 UNC119 UPB1 UPF3A UPP1 UQCRC1 URGCP USF2 USP18 USP7 VAMP1 VAT1 VAV3 VCL VEGFB VIPR1 VNN2 VOPP1 VPS41 VPS9D1 VRK1 VRK3 VSIR WDFY1 WDR27 WDR37 WEE1 WHRN XAF1 XBP1 YOD1 YPEL1 YPEL2 YWHAB YWHAH ZBED4 ZBP1 ZBTB4 ZBTB7B ZCCHC14 ZFP36 ZFP36L1 ZFP90 ZHX2 ZMYND11 ZNF200 ZNF215 ZNF219 ZNF25 ZNF274 ZNF280D ZNF30 ZNF415 ZNF524 ZNF589 ZNF615 ZNF689 ZNF721 ZNF791 ZNF792 ZNF816 ZNF821 ZNF831 ZNFX1 ZWINT ZYX
